Source: Rummagene, which extracts columns of genes from supplementary tables. Genes are given as human symbols even where the study used another organism, and not in the table's order.

Genes (11): NDUFS8, ESYT2, ATP2C1, PRDX4, DAGLB, HYOU1, TM9SF4, RER1, TOMM5, SPCS2, MYH9
Column: 41598_2025_Article_29420.nxml-Table_2-Unnamed_0

Genes (14): SUCLA2, IDH2, DLST, SDHA, SDHB, MDH2, DLAT, FH, ACO2, IDH3A, PDHB, SUCLG1, CS, DLD
Column: 41598_2025_29420_MOESM1_ESM.docx-2-Gene

Paper: PMC12749933
